Paper: PMC4726337 (part 1 of 6)
Source: Rummagene, which extracts columns of genes from supplementary tables. Genes are given as human symbols even where the study used another organism, and not in the table's order.

Column: srep19705-s3.xls-M_IFN-γ_LPS__vs_M_--Unnamed_12
Caption: Supplementary Table S3
Genes (1030): PHB1, WFDC11, MPIG6B, IRF4, SLC30A8, CIRBP, CHST15, GAMT, IFITM1, NUDC, ZNF562, TEX35, PHLDA1, HCK, LST1, CCNT1, ANKEF1, COMMD10, CDKAL1, SLCO6A1, GRB10, IFNGR1, GNGT2, ZNF577, PHF10, IL2RA, ZNF467, PPP2R5A, RNF144B, TAF5L, DGKG, H2BC15, CLN6, C11orf24, PRKCE, PTGR3, AATF, NHLRC3, GLYCTK, ZNF180, TSHZ1, TMEM174, STMN3, GBE1, DIO1, AIRE, BRD9, PDE6G, GET1, RGPD3, ACSL1, HES4, MTO1, TIMP3, LMO2, MAGEF1, MMP27, ASCC3, ACY1, ZFHX2, ITIH4, TCIRG1, DHX34, PRSS16, KNG1, CD47, MBIP, APOC4, XXYLT1, DGCR2, NCOR2, MSX1, KLK4, DCSTAMP, CLIC6, ITPRIP, BRMS1L, RASA2, FGD4, ADAM11, GIMAP7, SUCLA2, B3GNT4, OR2B3, MAPKAP1, LY86, TMEM25, SSX2IP, FUCA1, ASAP2, DNMT3L, SOD2, EPSTI1, TMEM171, H2AC19, INSIG2, UBXN2A, SDC3, ANP32E, RBFOX2, GMPR, CAPN10, TSFM, CCDC93, CD34, MYBPHL, LRP12, CATSPERD, TREM2, EPAS1, BSDC1, SUCLG2, PLTP, ZNF713, KLK11, APOC2, MED30, E2F4, CERS6, RAB40AL, CD109, BTN3A3, ADCY6, MYBPH, PTPDC1, CCM2, NDUFAF2, LAS1L, TMC6, SYT7, CD22, KDELR1, FAM168A, TMEM70, ZNF705D, GAL3ST2, H2AC11, CCDC42, ZNF680, KCNIP2, SMC2, SCP2, DICER1, MAP4K4, MRPL12, ACP4, CA2, FAM131C, SLFN14, TCEANC2, GLRX3, PDK4, ZNF436, TOMM40, IL12B, FOXR1, TRMT44, FCGR1A, SLC66A1, UEVLD, RBP3, NECTIN1, NCR3, SMOC1, TXNDC8, CECR2, SCMH1, GALM, LDB3, PLPP3, DNAAF5, ESPNL, H3C10, ZBTB17, TM4SF18, FER, ANTKMT, SLC41A3, POU2AF1, RAMP3, KIAA1217, TGFBR1, MRPL22, MCRIP1, MUC20, UCHL5, HS3ST2, OAZ2, PSD3, CLEC4E, RBBP6, SNX2, CNIH3, HOXC4, KLK8, MPHOSPH10, NDUFS8, FBXO3, HMGN1, ACTG1, GRM8, CTDP1, SIGLEC6, SEPTIN9, F3, SLC51A, PRPH2, SPIRE1, CREBRF, RGCC, ZBTB39, PPDPF, SEC23B, FOXC1, TCEA3, PHC2, HRAS, MORN1, MEGF10, MIB1, PACS2, MECOM, ADM2, ADAM8, SBSN, IFITM5, DENND5A, IGSF9, FAM20C, A2ML1, OR6F1, LGALSL, CDCP2, RABGAP1, HFE, BCO2, NRIP3, MYH3, SVIL, LNPK, GIMAP8, ZNF335, OR52K1, RASL12, TUBA1A, RBPMS2, EPB42, SCAI, NECTIN2, FOXF2, ETV4, GOLGA6L6, TPD52L1, SLC51B, COX6B1, SCO1, CD207, FAM13C, ZXDC, OR2A14, CCNA1, ABCD3, RRM2, EIF2A, TNFRSF6B, CSMD2, SPG21, TPTE, KLHDC7B, ANKRD1, CAAP1, TPD52L2, OR7C2, GPR132, DNM1L, ETV2, SHB, GAS6, BTBD6, IRF7, CFLAR, ELOA, FYN, DDX43, INPP5F, MCTP2, GIMAP4, ZNF488, ZFY, LRP8, VPS13C, APOL4, SEH1L, LRRK2, PAXBP1, CD9, EPHA6, KY, RANBP2, DBI, TM4SF1, SMIM29, SH2D4B, AK2, RPS14, FGF8, STX2, ANKS6, ASMTL, TYMS, ELOVL5, CBS, SV2A, DPCD, FYTTD1, WDR20, INPP5A, IL1R1, CR1L, LAMA4, FXYD3, TNPO1, BATF3, RABL6, MMP12, LCN15, COQ6, AQP3, GNB1L, CDC42EP2, UBE2W, RBFA, PIK3R5, PEG10, SNX25, LTBP3, PML, BANP, ZNF197, CXorf49, UPF3B, CHCHD10, RASSF4, IL18, DYNC1I1, HOXD10, ZNF783, IL17RA, GUCY1A1, VCX2, GPRC5D, UNC93A, DNASE2B, SPPL3, CLEC17A, FABP1, CD59, FFAR3, HOXC11, SCN1B, HPS5, H2AC4, CLIC2, RAB6D, SCO2, CCDC9, NKX6-2, PDHB, B4GALT2, RGL1, HEG1, CDS2, PLAGL2, ELN, AGPAT2, PLEKHG7, FLT4, MCM10, NDUFA1, TMEM63C, SIRT7, OASL, C1QL4, CILK1, TXN, RPA3, IQCK, BZW1, EPPIN, METAP1D, KRTAP10-12, PAPOLG, BBX, DDC, H4C8, NEK6, B4GALNT2, ENOSF1, CCZ1, SUCNR1, GABRA6, TXNDC9, SLFN5, TICAM2, RESF1, PDE9A, H2BC13, TRIM21, AADACL2, ZNF804A, SLC25A51, RELA, LRRC19, PLXNA2, FGFBP1, SYT3, HNRNPA2B1, NEGR1, PAQR5, GREB1, RASSF7, CNOT4, TMEM41B, DDAH2, VWF, FBXO9, CD38, GNG2, PPARGC1B, ISLR2, PCCA, SLC26A8, HPCA, CRB2, TMEM250, MICOS10, TMED7-TICAM2, RHOB, CPA5, STRA6, CSPP1, PIH1D2, POU2F3, MMP3, MYT1L, ZNF277, PCBP4, GJD2, UBE2QL1, N4BP3, PLEKHN1, LRRC43, SUSD6, SEMA4G, ATXN10, CIPC, PREX1, GPR32, GUCY1B1, DAAM1, STUB1, C1orf159, TSPAN10, CPT1B, ITGB1BP1, ESS2, SEMG1, SPTY2D1, UBE2V1, SCN3A, UPK3A, RER1, SACK1E, PLA2G2D, GIMAP6, CYP4F8, RNF19B, SNX10, NIBAN1, GPR62, TIAM2, NRF1, ZNF775, PJA1, PMFBP1, KCNK7, AGBL1, AHCYL2, PMPCA, ZEB2, FCHSD2, ELAPOR1, ISG15, EVA1C, ETS1, TNFAIP3, IL10, TYMP, SLC35G3, BOLA3, AIMP2, CALCOCO1, SNTA1, HTR5A, ELSPBP1, NARF, PPP2R5C, PPM1M, CLEC11A, DENND11, ZNF496, FKBP1A, FAM167B, SPEG, DLX1, STIM2, NPAS1, MAPK13, CPT1A, H2AC20, ZNF670, MYH2, PSMF1, PRP4K, GTF3A, FBLN2, C1orf174, PAM, DUS1L, AGAP9, IL1R2, PPP1R3G, CDK20, P2RX2, CLEC4D, SPART, ENTPD5, MYH6, RALB, GFAP, CSGALNACT1, MX2, HYCC2, IL22RA2, FOXP1, CFAP410, SEC61B, ZBTB8B, ADAMTS15, FAM209B, MARCKSL1, ARL5B, SPATA45, LBX1, ZSWIM3, ADD2, HSPA5, DCT, NPM3, DHRS11, ZDHHC23, COPRS, VASH1, BCL11A, ST3GAL3, USP18, SANBR, HAGHL, IGLL1, PIGT, ZNF512B, SORCS3, H4C15, DEGS1, CAMKK2, FAM204A, TCF24, EEF1A2, LGALS12, KLK15, MICB, TMCO5A, UGT2B17, FAM216B, PGA4, CDYL, BPIFA3, EHBP1L1, TUBGCP2, WDR11, OSR2, UVSSA, COG6, GMNC, RHCG, OR2B6, MSH5, ZBTB42, SAMSN1, TMEM147, NR0B2, GDF10, LTB, ANO6, PLPP1, MYC, DMKN, BIRC5, NFYC, NLRP3, MRPS17, GJB2, H4C6, CLEC6A, SOCS3, NCOA3, CASP8, SLC1A4, PLA2G5, ZYG11A, CSNK2B, BTN3A1, RELB, TCOF1, RNF217, ACKR5, IL31, CHCHD6, MIPEP, PCBP2, PROM1, AADAC, AFMID, H2BC5, LRRC61, ENTR1, ARHGEF35, LMTK3, ETV7, PSMD13, METTL26, LBR, KLK9, SNCAIP, CD58, STAC3, PRSS3, URB2, MMP11, ZNF654, KCTD1, PDHX, RPL39, PARP3, NAPA, IL15RA, BNIP3, SLC30A1, C1orf94, SLFN12, CYP7A1, CNN2, SGPL1, AADAT, NDUFS7, C1orf21, IKZF2, MSN, STK39, PTPN12, PLS3, HDDC2, C5orf47, RIMS3, FAM89B, RTEL1, BCL7A, RTCB, OPTN, BTN3A2, MMP8, DIDO1, DNAJC5, NANOS3, DTNA, NOS2, SLC16A3, CD1E, KCNJ10, ADHFE1, SERPINB1, ACTR2, FBP1, SLBP, ZDHHC11, EPS15L1, NAA16, OR2V1, KLF15, PTK2, PTDSS2, APOC1, RPL14, CALML4, SAMD11, PTPRS, CCDC80, ZNF175, SGCE, DAGLA, DCXR, SYNGR4, METTL14, ZNF177, APOL2, MAP1A, GLRX5, PAPPA, KLK3, FARP1, SEPHS1, CASP3, IFT57, P2RY2, BCOR, ZNF605, AIF1, FAM171A2, MAST4, KPNA6, UBE2C, ZNF438, ZNF613, FBXW4, CTAGE4, CX3CR1, LRRFIP1, POLA2, USP42, KITLG, CCDC57, PRPF3, BIRC7, VEZF1, CD1D, TSPO2, UBR2, ATG10, TCEA2, ANKRD12, SMARCB1, CDKN1B, ABCA13, HSH2D, SLC6A7, EMP1, MAMDC4, IL25, KLRB1, MMP9, LDB2, EXT1, AJM1, FRG1, RFNG, ANO5, ATP6V0B, MYO1G, CAPN15, ALX4, NEK2, BRWD1, ZNF699, FAM187B, PCYT1A, CASP10, KLK5, ADAMTSL5, PRNP, OCM, F8A1, OBSL1, ATP6V1G2, DNTTIP1, CEACAM20, MTHFSD, D2HGDH, CD1C, TRIB2, VAX2, EPHX1, UBLCP1, TP53TG5, SDC4, OR7G2, GUCA1A, CDC42SE2, CADM2, MFAP3L, USP6NL, DNAH6, WBP4, APOL1, MEF2A, CD44, GABBR2, ATAD2B, CARD9, CTSA, EFNB1, CPXM2, TMEM39B, ZSWIM4, PMAIP1, LAPTM5, PTPN2, NFIL3, SLAMF9, CGAS, GSTO1, KIAA0930, ARID5B, KLK7, MX1, TNFRSF19, RHEBL1, APCDD1, FXYD5, CEP68, PRKACB, GPR139, TMPRSS2, NHP2, COLEC12, OR1C1, PFKFB3, RASSF2, MICOS13, DYNLT2B, CPSF7, MTMR11, CCDC169, LY6G5C, LDHA, LYRM4, ACSS1, FPR3, PDGFRB, NSL1, OR8S1, PLAAT3, CMTM3, SSBP3, COXFA4L2, SZRD1, PTPN5, MOB1A, SLCO5A1, FFAR2, YJU2B, IFT74, C10orf67, GPR27, MYO3A, FCMR, ZNF717, AFAP1L1, FUT8, NOVA1, VCPIP1, OR51G2, DUSP23, MC3R, CD40, SCAMP5, ABCC4, APOL3, TATDN3, MRPL21, MTUS2, PLCH2, ARB2A, DYRK3, SCGB3A1, MYADML2, GRID1, NFE2L3, H2AC7, USF3, BRCC3, TBC1D3G, TMEM40, SLC4A7, DIP2C, GPX4, GPR84, FLNB, FFAR1, SYT1, RIMS2, OR2J3, AHSG, RCHY1, GSG1, UROC1, GALNT12, MAG, POC1A, MYL12B, METRN, CES3, OTUD3, ACTC1, GPR148, SLFN12L, GDF7, DCTN1, CRYGS, PIF1, OR51D1, ATP6V1A, CD7, MATCAP1, OVOL1, DYNLT2, SERPINB9, RAI14, CTSO, TGFA, MMP1, LY6G6C, PLAAT4, CFC1B, CYP7B1, KLK12, NKX2-1, PTPN20, ITIH1, H2BC17, GCLC, H3-5, RHOF, H2BC18, ARHGAP33, OTUD1, FADS1, PHLDA3, HAND2, OGA, PTTG1IP, IL19, FETUB, CIAO3, SOCS5, RTN3, TERB1, RAB8A, EIF4G2, FAM184A, CP, H1-5, DHX8, ABTB2, CDKN2AIP, OGFOD3, SCUBE2, COPS9, CD200, ADARB1, GPANK1, TERT, PCSK6, NCAPH2, FNDC5, GABRG2, RAP2B, ANO2, NFE2, CALD1, SRBD1, BTN2A2, LRPAP1, FAM32A, BTNL8, SHANK1, RPL31, NIF3L1, MPP7, LCK, MMRN1, C5AR1, DPYS, RHOXF2B, RTKN, RO60, SSB, MMP7, PCSK2, CSRP2, BEX1, GPSM1, CCDC146, H2BC21, H2AC17, PUDP, PDXK, ARL4D, WDR93, CFAP251, ZNF619, INSIG1, APOLD1, CHPF, IMMP2L, STAT6, PLA2G2C, ZFTA, PGA5, FPR2, MAPK11, FCHO2, MUC4, MRPL43, DENND1A, CFAP47, TBX3, PODNL1, GMDS, LCMT2, LARGE1

Column: srep19705-s3.xls-M_IL-4__vs_M_--Unnamed_12
Caption: Supplementary Table S3
Genes (356): NAA16, RASL10B, CCL23, ANO5, RALGPS2, SNCA, PTPRH, CYP7A1, SMOX, SLC35G3, LDB2, KLF3, CCL4, CLCNKB, ZDHHC20, SLC16A3, PLXNB2, PROSER1, CTNND1, CASP8, LAMA4, GSG1, GPSM1, FXYD3, PLAAT2, AADACL2, GPR84, CCNA1, CHFR, FGF8, MMP10, UBE2V1, MS4A10, KIF2C, ELSPBP1, SPATA31C1, CYP4F8, FAM110B, MFSD6L, C1RL, ARHGEF37, KCNJ10, TMEM154, UBR2, H2BC13, ADCY6, UPK3A, CD1E, NCOA3, DPP6, MMP9, FFAR3, CLNK, MISO1, PDZD7, H1-5, IRF2, SLC40A1, RAMP1, DYNC1I1, ST3GAL3, TSPAN14, RTTN, SERPINA9, CYP27B1, FOXQ1, TP53INP1, HOXC13, C17orf58, CSNK1A1, PMEPA1, EXT2, CA7, WNT1, PTGER2, ARRDC3, NRK, GPRC5D, RIMS2, HEBP1, CES3, PLEKHF1, RAB6D, INSIG1, SPRY2, MGAT4A, VSIG2, CD40, CCDC74A, MSLN, DNMT3L, RBM6, FCMR, GXYLT2, OTOR, TCF7L1, DNAJB6, H2AC19, APOL1, MMP27, PROK2, RDM1, CASP9, ST3GAL5, PRXL2A, COPG2, AVIL, CDK20, FNBP1L, SPATA9, DNASE1L3, DENND1A, CD163L1, TGFBR2, KIF23, APOL4, UNC45B, SLC41A3, DHCR7, TLK1, GCSAML, VPS16, RPRM, FLNB, PLAAT3, SLC6A9, PAQR5, NFE2L2, CCL5, ACY1, NEK6, DENND3, SYNPO2, LTBP3, ZNRF3, STAG3, ZDHHC7, NEMP1, MMP3, CACNG5, CCL14, TMEM191B, SULF2, SLC9A8, ABR, CCL18, PBRM1, GLCE, ADGRE2, RABL2B, SMCHD1, HTRA4, TRAF3IP2, TMEM168, MYH3, ARL4C, LCLAT1, EPAS1, BCL11A, NLRP3, PXDC1, GBE1, BPIFA2, ZNF385A, COPG1, EMP1, HIVEP1, TACC1, GNAT1, IL25, GANAB, ADGRD1, TBX4, MYBPH, R3HDM2, KCNIP2, MYH9, DCTN4, CBFB, OR5H6, NOG, PLAAT4, CRACDL, RHCG, RAF1, PIP4K2C, SPATA31E1, PEX11A, NPPA, BIRC7, TMEM225, AHNAK, ACTBL2, TMEM190, SFR1, JAKMIP1, MMP1, PPP6R3, OR5H15, ACVR1B, ZNF197, ABTB2, MTA2, MBLAC1, H3C2, KIAA0930, FANCI, LIMD1, ZNF22, CD163, ANP32E, TLR6, CHST15, INPP5E, GSDME, SLMAP, CD7, CHI3L1, MED1, SLAMF9, CD44, EHF, GPR139, FOXC2, KLHL5, GPR150, RABGEF1, G2E3, AGPS, PFKFB2, SKA3, NECTIN1, MYH6, SKA1, CCL15, PLEKHO1, HFE, VCX2, CABYR, SLFN12L, CDK4, SPATA19, H2AC13, WTAP, MMP8, F3, TFAP2C, SPIN1, SLC17A4, GUCA1A, RBFOX2, IRF4, ECT2L, NDEL1, MMP7, SOD2, PDK4, BTN3A3, MMD, PJA1, AP2B1, FBXO6, SCN8A, FBXL20, LHFPL6, SLK, FAM114A1, SFXN3, CAMKK2, CST7, RTN4R, FAM216B, NLRP7, USP39, ZEB2, MCAM, HS3ST1, TUT1, IL1R2, SVIL, TRIB2, SLC1A4, FBXO44, LRRC58, CCM2, TAF5L, SLC25A34, TBC1D2, BNIP1, PARP8, MMP12, NKX2-5, ZNF669, APOLD1, UBE2C, GCNT7, BTNL8, SUCNR1, LONRF1, TPSG1, RNF217, INPP4A, FAM131C, LCN15, SLC16A6, ABCB10, ZBTB39, H2AC4, CTDP1, NPM3, HERPUD2, TMEM44, NCAPH2, SLC38A3, SH3PXD2B, TBCC, ITGB1BP1, ANKEF1, DDX43, TUBA1C, TGFBRAP1, FOXC1, RAB12, LMTK3, VPS13C, SLC44A3, CX3CR1, ASB7, P2RX7, ADNP2, CHIT1, ZNF438, CD109, SEMA3B, EPSTI1, CD47, VAMP5, N4BP3, XPR1, NCKAP1, TXNRD1, CAMK2A, LBX1, TYMS, DYRK3, CARD9, CES4A, SLC25A24, SEMA6D, H2BC18, PROM1, ITGA6, CRACR2A, SAMTOR, CSKMT, APOL3

Column: srep19705-s3.xls-M_IL-4__vs_M_IFN-γ_LPS-Unnamed_12
Caption: Supplementary Table S3
Genes (1346): HS1BP3, C10orf67, NPB, H2AC15, MBOAT2, PDHB, AGBL1, FANCI, CPXM2, CDX2, GORASP1, VPS54, PHB1, GASK1A, PMAIP1, SERPINA6, DNASE2B, TXNRD1, SERPINA1, TCIRG1, CEP72, STRA6, CDC42SE2, DHX9, IFRD2, ZNF507, BTNL9, TNNI1, MYH8, ZBTB17, FIGLA, ANTKMT, MAMDC4, MYPN, MAP4, ATL3, ETS2, HAND2, AP3B1, IRF2, FARP2, H2BC17, C5orf47, SEMA3B, TMX2, PAPOLG, KLK7, CSGALNACT1, RHEBL1, ZNF614, MAPRE2, MUC13, KAT7, ABCA9, SPATA45, FBXO6, BEX1, TIMM10, DENND6A, OGA, APOC1, MBLAC1, LGALS12, PML, STN1, DPH5, HSPA13, SPTY2D1, KLF3, DPH2, MSLN, TPM1, LDB3, ST3GAL5, PPP2R5C, BNIP3, HMGN1, ZMYM4, ADM2, BATF3, PGS1, RPRM, ACTB, TMEM37, MARCKSL1, TBCC, TRIM14, NSL1, RIMS3, PPDPF, TMEM250, SKIDA1, CALD1, CXCR5, MAMDC2, UCHL5, MX1, ZNF141, ZNF669, CLEC4D, PTPN1, GPSM1, CD302, DYNC1H1, GCHFR, ATG12, TPD52L2, RASSF2, D2HGDH, FPR3, ZC4H2, UBE2W, ZBED5, SFN, RAD51, C8orf74, POLA2, FZD2, RTKN, CA2, EEF2K, CLOCK, FSTL4, HEG1, EIF2A, CBS, CLN6, CP, H2AC17, PPP6R3, TCOF1, SAFB2, IMMP2L, FOXQ1, SSBP3, CCL4, CASP3, KLK15, ANKH, TSHZ3, NDEL1, CD9, CASP7, REEP6, P2RY11, DPCD, RBM5, RHOXF2B, B4GALT2, CDK12, RRM2, PACS2, CCL4L1, PRPH2, PDGFRB, CDKAL1, DNAJC12, ZSCAN30, HLF, UBXN2A, ISLR2, LCLAT1, POU3F1, ZFTA, HNRNPA2B1, IFT122, C11orf24, TDO2, SYNGR1, SLC22A9, IL18, ZNF302, PANX1, NGFR, LSM6, CXCL14, POLG, SOX4, CEP170B, RPS14, HOXD13, SOD2, KBTBD13, PPP1R42, ZNF438, CFAP44, VPS13C, PFKFB2, JADE1, ABR, PPP1R3G, CTDP1, PFKFB3, CREBRF, ATP6V1A, PARP11, PRSS55, GPCPD1, ZNF496, FAM187B, RICTOR, DIP2C, TRIM21, KNG1, BASP1, METAP1D, OPTN, CCL15, ASAP2, C1RL, NDUFB4, EPHX1, NR0B2, LRRC43, LRRC61, CLNK, TATDN3, TNFSF11, PCTP, MRPL12, IL15RA, RBP3, PREX1, TRIP4, ZYG11A, NBPF4, MGAT4A, RAF1, PLEKHS1, ZNF560, INSL4, VMA21, MFAP3L, GLI3, GSAP, FARP1, RASL10B, URB2, BIN2, TRIM27, CD163, SUCLG1, TICAM2, FBXL5, BIRC5, TEX35, PODNL1, PDZD7, AKT3, GPC2, CCDC93, PABPC4, NNMT, SPRED2, ZFPM1, GDF7, OR4D5, KLK11, OR2V1, NKX3-2, PAXBP1, ETS1, KRABD1, RO60, SLC66A2, PLGRKT, SLC26A8, PELI1, SUPT7L, JAK2, AQP7, AADAT, ICOSLG, TRARG1, ANP32B, ENTPD5, ZBTB42, UQCC3, SH3TC1, CFLAR, LRPAP1, LRRC58, MCAM, WDR93, SLC25A51, LBX1, PFKFB4, VEZF1, SLC41A3, TRMT44, MRPL21, EXOC5, SLC6A9, P2RX4, UGT2B17, CLEC4E, TMEM255A, SLAMF8, BSCL2, IKZF1, RBM6, FCMR, TUSC2, AIG1, DTNA, CSF2RA, CD200, PHYH, TMED7-TICAM2, CNOT6, RBFA, ACOXL, SRF, ZCCHC14, AGAP1, LRRC19, ADAMTSL5, CASS4, OR10K2, ZNF385A, AMZ2, RBBP6, CCL3, OVOL1, FABP1, IQCK, MAL, ASCC3, LAT2, SHOC2, MRPL2, DLK1, PRPF40B, SYNDIG1L, FAM209B, PLK5, MAGEF1, C5orf15, TSTD2, PLCH2, ZNF410, SERPINB1, PLA2G2E, PALM2AKAP2, FHDC1, IL1R1, C19orf81, FEM1C, HS3ST2, SLC25A37, ZNF445, ITGA6, CCL3L3, FGF8, SV2A, APOBEC3G, MPP7, CNOT4, ACSS1, PKNOX2, ALOX5, BRIP1, CD34, CCDC183, SLC6A7, NUDT14, RAB40C, TNFRSF11B, KY, SHB, RALGPS2, OXR1, PSD3, BAMBI, SNX2, FFAR1, SCN8A, FAM171A2, TLR1, OTUD1, TMEM174, IDH3B, ANKMY1, ENPEP, CATSPERD, CDKN2AIP, C17orf58, IRF7, MTMR11, PAPPA, FBXO44, FAM114A1, SGK3, UCKL1, CACNG5, GPR84, EIF4H, MCM10, TLR4, PPIE, C1QA, BBX, CD58, SLC22A10, DERL3, RTEL1, NOL6, THRB, KLC4, GAS2L2, WBP4, MMP28, ARCN1, SMOC1, SPATA2, HNRNPAB, TNFRSF10C, PLEKHA2, SAMD13, CDC45, POU2AF1, UBR2, FOXC1, SERPINA5, FHL3, RESF1, INTS7, EEF1A2, NEBL, CCL8, SLFN5, ZNF775, AQP3, CHMP7, ACTG2, PPP2R5D, APOBEC3F, FCHO2, RGCC, PIK3C2A, ATP5MC2, ZNF613, RASGRF1, GIMAP8, HSPB7, RTN3, NVL, ACBD5, ATP6V1B1, ANKRD1, SLCO3A1, TAGLN2, ANXA8L1, H2AC13, HELZ, IL2RA, CYP3A43, METTL26, HOXC11, GNG5, SYNGR4, FXYD3, SEC61B, PHC1, HHAT, ZNF335, CCN2, USP25, C20orf141, OAZ2, ETV7, CABYR, CHMP4B, HSPH1, PTGER4, ADD2, LACTB, GRAMD1C, PDX1, MBNL1, CLSPN, BTN3A1, SEPTIN9, KDR, TYMP, BTN3A3, CEACAM20, CLMP, AVIL, TCF7, FXYD5, RFC2, KIF16B, TMEM267, TNK2, EPSTI1, CCKAR, CPLX4, UEVLD, ZFY, KCNK7, DUSP23, UFSP2, SLC8A3, NLRP5, GPX6, IL12B, APOD, RCHY1, ACSL1, GPD2, HYCC1, COL6A3, IL3RA, IL22RA2, OR2B6, NAA40, PHPT1, CTXN3, SLC49A3, MTF2, HPCA, CADM2, FYRD1, CD1E, CCZ1, NHLRC3, SPSB1, ADAM9, DENND3, ERBIN, SYNJ1, ZMAT4, FAM184A, FBXW8, SNTA1, RPS15, KLK3, UTP23, PCBP2, LRRK2, GIMAP6, RAD51D, ZNF562, MCMBP, VPS8, PCIF1, SFR1, HMBS, CYP3A4, SLC30A1, ZSWIM4, ELN, SLC25A24, TSPAN10, RPL11, RNF19B, RAI14, TERT, LATS2, SLC4A5, GRHL2, RASSF4, SEMA4D, DCTN4, ZNRF3, GPR150, DGCR2, ARRDC4, SETD1B, ARHGEF37, UPK2, TMC6, AKAP14, NXF3, GSTO2, CYP8B1, FNDC10, PPP4R4, NOVA1, CHFR, NCOA3, CCL18, THTPA, NIF3L1, ICAM4, RPL14, C1orf21, BOD1L1, FOXC2, STK24, SMARCB1, DZANK1, NRGN, ATP5ME, NR3C2, FZD10, CCL1, ACTR2, BOLA3, VPS16, CD276, DENND11, TUBD1, QSOX1, CDC42EP2, APOC2, SH3PXD2B, PGA5, ELOVL6, ATXN7L3B, NFX1, NEDD1, MBD4, CHCHD10, RHOBTB3, WNT1, EIF2D, NDUFS8, GNMT, EPHA6, RNF220, TMEM59, MOB1A, SUCNR1, RFX1, GPR32, KIRREL2, BRD9, ZNF615, SLCO5A1, PPP2R5E, ST3GAL3, ZSCAN1, OR2T8, RFESD, RS1, SPATA19, ITIH1, FLT4, SLFN14, IL19, OGT, PLA2G5, TBC1D3G, MFSD11, CD1C, CORO2A, HTR5A, XXYLT1, DCT, ZNF680, AHCY, MICOS13, CD38, CABP1, ECT2L, CEP63, FETUB, OCM, ZNF619, SYT14, AFMID, PRPF3, TAF15, HBP1, ZNF22, SACK1E, SLC37A2, TNRC18, HYAL1, FOXR1, LAMA4, DNAH6, DBI, MARK2, PKIB, RHOB, GSTO1, AUTS2, WFDC9, KPNA6, ZNF512B, C22orf15, CLIP1, SULF2, CSF1, CD274, CCDC71L, TMPRSS12, FAM20C, C1QL4, MYL12B, ITGB1BP1, SLC35F5, SLC51B, PTPN12, TMEM53, NFYC, LRFN5, ITPRIP, SLAMF9, CDYL2, ATAD2B, SLC30A8, ZDHHC11, NFE2, NECTIN2, COPS9, GNAT1, ZSWIM3, METTL14, OR7G2, GJB2, SYCE3, B4GALNT2, RGPD3, SCLT1, ABLIM2, ADAMTS3, TCEA3, ZNF24, FUT8, GUCY1B1, MLLT10, CEP68, SRM, HTRA4, TMEM40, LARP4B, MED30, KCNIP2, SNCA, GFAP, SPATS2, EDF1, LCK, EIF2S2, P2RX2, KLHL5, FBXW11, RNF216, CACNB2, TCF7L1, ADAM8, ZSCAN22, ARHGAP26, FLCN, BRWD1, ZNF160, SPA17, TLR6, ERC1, FMNL3, GOLGA6L6, CUL7, TNPO1, RDM1, NACC2, RASL11A, MAST4, CASP8, ZNF8, ZNF699, DLX1, PPFIA1, KIDINS220, HAGHL, INPP4A, PIK3R5, BBIP1, HPCAL1, TFAP2C, CD1D, SOCS3, ATAD3A, OXCT2, MED1, SMOX, DCTN1, PTAR1, SPATA9, FBXO2, WDR20, GALNT6, SLC9A8, METRN, HBEGF, RYBP, TMEM44, TMEM39B, GPD1, REEP1, NSUN2, C1orf174, MGST2, FGFBP1, IRAG1, TMEM171, RALB, CTNND1, PLD6, MYL5, CFAP45, PTPN20, GUCY1A1, ANXA8, ZNF35, TCEANC2, MTHFSD, PCNX1, STMN3, DNAAF19, BCO2, TNFRSF10D, GAL3ST2, SLC35G3, VAMP5, IGSF9, HEPHL1, CCT6B, LNPK, FLNB, ANP32E, C1QB, CASD1, CXorf49, FCGR1A, RELB, MYC, ICAM1, MMP16, PAQR5, GPR148, HCFC2, BSDC1, CCL7, CDS2, FBXW4, OR2B3, TET3, SNRPB2, ACAT2, IKZF3, FER, GET1, TGFBI, H2BC21, ETV4, SDC1, CCL3L1, SNX10, PDCD1LG2, RGS2, RAD54B, IL31, EIF4E3, ARRDC3, POFUT2, SDHD, HEPN1, DMKN, MAPK13, DNASE1L3, HPS5, MGME1, TP53BP2, MCTP2, ASMT, HERC4, ADAMTS14, DUSP10, NPHS1, MAP2K6, LY75, P2RY8, KLK12, GALNT12, IFT74, HOXC10, GRID1, JAKMIP1, PVR, JARID2, IL10, PEX5, PLK3, TNFRSF13B, U2AF1L4, HTR3B, ENTR1, OR2J3, WFDC11, MSI2, OR51T1, UBE2C, GNAI2, MC3R, SZRD1, KCNC4, SLC11A2, LSMEM2, CSPP1, MRPL4, CLEC11A, PLS3, YJU2B, UBIAD1, WFIKKN1, KMT5B, SLK, MAPK11, FFAR2, FBXO31, MMP11, PHOSPHO1, DTNBP1, BPIFA3, MFSD6L, HYCC2, DYNLT2, ESRP1, CCDC42, ENTPD4, VPS53, SEMA4G, ENPP6, SEC24D, APOBEC3B, AZGP1, OTOR, GIMAP7, PLEKHF1, EDEM3, LHFPL6, RASSF5, OR6F1, RAB12, VSIG2, TREM2, GPX4, OR2A14, INCENP, APC2, SUCLG2, GATD3, UBE2L6, PLAAT2, TRMT10B, RASSF1, STUB1, FMO5, CCNE1, UBTD2, DIO1, SCIN, ATG4B, FAM3D, SNRPB, DFFB, SCMH1, SYNC, H2AC11, GPR35, CX3CR1, AHNAK, UNC93A, PHF10, SNX18, SAMD12, DHX8, CA4, C1orf159, SNX24, RAB18, HNRNPD, CLASP1, GAMT, FRG1, PROM1, IPO9, ARB2A, SYNDIG1, GPR132, PLEKHO1, CLCNKA, ERVV-1, TMEM240, CD22, PEG10, CAMP, COQ6, RPS8, YME1L1, UBE2V1, SERPINB9, PTBP2, MTOR, CCDC18, AURKAIP1, BTN2A2, MRPS17, RLN1, DYRK3, NDUFS7, ARSI, LRP5, UBE2QL1, MUC20, ADHFE1, IL1R2, SCYL1, PMPCA, TSC22D2, EHBP1L1, TESMIN, SNX19, TMEM150C, WTAP, SBSN, MYT1L, DHRS11, SOCS5, DNPH1, SLC3A1, RPS6KB1, BRMS1L, STARD5, NR4A3, PPAN, ARID5B, USF3, FBLN1, CDK20, H3C10, ING5, GADD45G, ARHGEF35, ATP11A, PRKAR2B, TLR10, ZEB2, GCSAML, ZNF180, DDC, RMDN3, ATP5F1C, CHCHD6, MRPL22, C22orf31, BTN2A1, MARCHF7, APP, TAPT1, HTR7, SIGLEC7, ADNP2, RANBP1, USP42, MTRES1, PRR5-ARHGAP8, CILK1, TM4SF1, EVA1C, PNPLA1, PRKAB2, SLFN12, PRPF19, PLET1, RAB8B, TXNDC8, TGFBR2, CPA5, AFAP1L1, MBIP, KIF23, H2AC19, PSMD7, TMEM218, MAP4K4, PRKCE, PTTG1IP, CFAP95, ELOA, PEX11A, DCP1A, CD207, ANKRD65, AIRE, GALP, ARID1A, PRKACB, SERPINA4, RASSF7, MPHOSPH10, LTBP2, DOK2, HSPA8, GPN1, MORN1, DIDO1, PLAAT4, PGA4, MX2, BPIFA2, GRM8, TMEM209, NANOS3, ESAM, CBX3, ZDHHC8, SCN1B, NUDC, OASL, RASL12, GPR27, MYLK4, CACNA2D2, NARF, ZNF436, ASIP, ZNF197, PMS2, ZNF813, DYNLT2B, YTHDF3, MXRA8, SELENOT, MACROD1, RAMP1, PRMT2IP, UTF1, EVI2B, PVRIG, VPS18, P2RX7, ZNF311, SLC16A6, PIH1D2, ZBTB8B, MGAT5B, SH3RF3, ACP4, NLRP3, AGPAT2, CARD9, PRP4K, RPL31, RHOQ, BDH1, ZNF148, PRODH, HOXD10, GAS6, IFITM1, HYAL2, PLTP, RHOF, KLHDC7B, ZNF397, DNMT3L, IFT57, CD1B, HOXC4, GFRA2, CCDC77, C16orf95, NCKAP5L, APLP2, KRTAP10-12, KLK5, PDE6G, DRC9, CPT1A, SLC40A1, PDGFB, TRMT2A, CNN2, MIDN, PIGM, SPRY4, NHP2, DICER1, HSCB, DNAJC22, NDC80, LYRM4, LRRC30, CAAP1, TMEM154, PLAAT3, AMOTL2, PHC2, SUSD6, ADAT2, PLPP1, LGALSL, NEK6, UROC1, PHLDA3, ADCY6, IFT46, SHANK3, APOC4, STIM2, GYG1, CLEC6A, PHACTR2, PLA2R1, CRELD2, CAPN10, AJM1, PPP1R14D, GNB1L, LRRC3, LYSMD3, GLG1, TMPRSS2, TMEM25, FOXP1, BTN3A2, PPM1B, TNFAIP3, DEGS1, A2ML1, MAN2C1, RPS27L, CPTP, CLSTN3, CCDC117, MGAT3, PCSK6, CASP10, OTUD3, TMEM70, CCL2, ROBO3, C1orf94, APOBEC3H, UPF3B, ACOX3, HOXC13, TUBA1A, HPCAL4, MLEC, ZNF347, TSPO2, EPHA8, CLCN3, AIMP2, PLA2G2A, MIB2, INSIG2, USP16, CST7, PEX12, NCKAP1, DAZAP2, NECTIN1, LURAP1, TFRC, ANO1, USP18, FAR2, ASMTL, BTLA, MCRIP1, FAM117A, ZMYM2, CCL13, FSCN1, UGT2B15, GOLGA6C, ZNF432, ESPNL, BANP, IFNGR1, AADAC, GANAB, BCOR, EFTUD2, NAGK, EFCC1, VXN, TMEM147, GUCA1A, TAS2R4, CHMP5, PITX2, NAF1, ZNF652, C3orf18, HRAS, BCL7A, GNPDA1, KIAA1217, CDKN3, CTSA, COPG1, KLF11, PROSER1, GIMAP4, ZDHHC23, CD46, EBF4, NKX6-2, ZNF415, ZDHHC20, ZNF488, CCDC59, SLC51A, ARL5B, ZNF177, BCL11A, HERPUD2, SLX9, ACVR1B, NECAP2, SERPINA9, MAP1LC3B, FPR2, CTSO, ZDHHC7, CDCP2, ACOX2, SAMSN1, NFYA, ADARB1, SORBS2, PCYT1A, HGS, RBBP9, UBE2E2, ABI3, SBDS, TGFBR1, COG5, TM4SF18, SLC12A7, CLPTM1, LRRC45, SSB, SLC30A7, GRB10, VCPIP1, SYNPO2
